Paper: PMC6917776
Gene lists read by software from the paper's tables and supplementary files (Rummagene). Names were converted to human gene symbols, whatever the organism studied; row order is not kept.

Column: 41467_2019_13652_MOESM7_ESM.xlsx-Sheet1-Gene_Name
Caption: interaction between small-molecule inhibitors and SAM or SAH, atoms at their interface (distance < **4**)  Supplementary Data 4
Genes (13): CARM1 COMT EHMT1 EHMT2 HNMT KMT5B PNMT PRDM9 PRMT5 PRMT6 SETD7 SMYD2 SMYD3

Column: 41467_2019_13652_MOESM9_ESM.xlsx-Figure_2c_PRDM-selectivity-PRDM
Genes (13): MECOM PRDM1 PRDM10 PRDM11 PRDM12 PRDM13 PRDM14 PRDM16 PRDM2 PRDM6 PRDM7 PRDM8 PRDM9

Column: 41467_2019_13652_MOESM9_ESM.xlsx-Supl_Figure_4-MT_Selectivity-Unnamed_0
Genes (29): ASH1L BCDIN3D CARM1 DNMT1 DOT1L EHMT1 KMT2A KMT2C KMT5A KMT5B KMT5C NSD1 NSD2 NSD3 PRDM9 PRMT1 PRMT3 PRMT5 PRMT6 PRMT7 PRMT8 PRMT9 SETD2 SETD7 SETDB1 SMYD2 SMYD3 SUV39H1 SUV39H2
